Paper: PMC8423633
Source: Rummagene, which extracts columns of genes from supplementary tables. Genes are given as human symbols even where the study used another organism, and not in the table's order.

Column: 401_2021_2357_MOESM1_ESM.docx-1-Gene
Caption: Supplementary file1 (DOCX 82 KB)
Genes (18): AQP4, CABP1, GNMT, IFIH1, IL17RC, KLK7, MGST2, NCOR2, NFIX, NIPAL4, NLRP2, NR3C1, PDYN, PTGR3, RPSA2, SORL1, UNC5A, ZFYVE21

Column: 401_2021_2357_MOESM1_ESM.docx-3-Unnamed_0
Caption: Supplementary file1 (DOCX 82 KB)
Genes (33): ACOT2, ATP1A2, ATXN1, BMP7, CAMK2A, CAMKK2, COL16A1, COL5A2, CTBP1, CTSH, EDNRB, EFEMP1, ELP4, ETNPPL, FERMT2, GPX3, MAP9, MYLK, MYO1B, NTRK2, PDLIM5, PICK1, PLPP3, PMP22, PRDX6, SLC1A2, SLC1A3, SLC4A4, SPON1, SSPN, UBE2L3, WDR82, ZNF23

Column: 401_2021_2357_MOESM1_ESM.docx-6-Unnamed_0
Caption: Supplementary file1 (DOCX 82 KB)
Genes (11): JCAD, KIAA1614, MAPT, NFIA, PIM3, PRKN, PRPF6, PYY, SLC1A4, SNCA, XRCC3

Column: 401_2021_2357_MOESM1_ESM.docx-7-Unnamed_0
Caption: Supplementary file1 (DOCX 82 KB)
Genes (7): ABHD8, CAMKK2, COL5A2, CXCL14, LY6H, SLC4A4, WIF1
